Paper: PMC6501568
Gene lists read by software from the paper's tables and supplementary files (Rummagene). Names were converted to human gene symbols, whatever the organism studied; row order is not kept.

Column: v1.xml-Table_1-Gene
Genes (6): MC1R, MTAP, BRCA2, MITF, FANCA, HNF1A
